Paper: PMC6371455 (part 2 of 3)
Source: Rummagene, which extracts columns of genes from supplementary tables. Genes are given as human symbols even where the study used another organism, and not in the table's order.

Column: 13059_2019_1644_MOESM8_ESM.xlsx-c_switches-Unnamed_0
Genes (2130): PSMC1, FASTKD1, AMACR, RTRAF, OGDH, BAZ2B, CINP, CSNK1E, TM9SF2, DBN1, POLR2D, FAM171A1, FAM3C, DGCR2, MAP3K20, NSUN4, USP10, TMEM41B, SRP72, CDADC1, FAM221A, KDM5B, PAIP2, KRR1, PDCD10, S100A10, SRP68, CISD2, POT1, HSPA9, ZFAND3, LASP1, LIAS, FAM133B, GOLGB1, PARPBP, PPP2R3C, MOSPD1, MPZL1, MRPL39, ZNF134, HACD3, SIPA1L1, PPP4R3A, TMEM135, CCZ1B, DNAJC3, WDR44, TIMM23B, AMT, SLC37A4, GNPAT, KAT6B, RAB5A, MTMR9, SUPT5H, NARS2, DCAF5, ZNF92, FRMD4A, EIF2AK2, TOR1AIP2, NELFA, DLG1, MDFI, MYL6, NUDT6, YBX3, SKA1, TVP23C, ZNF33A, NOMO3, N4BP1, RAN, SLC3A2, RTN3, BRWD1, BOD1L1, CCNK, CHMP2B, RIOK3, HBS1L, NPIPA9, CENPH, APMAP, TMX3, FAM124A, LYRM4, TMEM11, KXD1, TXNL1, CDK7, CD9, TM9SF4, NDUFA9, MAGOH, MTIF3, C15orf40, PPP2R1A, GGA3, ARHGAP17, ARHGAP12, ADPGK, KATNA1, STX2, NLGN4X, AGO3, SNAP23, FKBP10, CFAP298, USP3, ABHD4, ZRANB2, USP4, ARMC10, DPH1, PTPN14, TOM1, MRPS22, GSTZ1, RPS3, MDH2, NCAPD3, EIF2B3, SEC62, NEO1, PPP1CA, ABCD4, GYPC, PCID2, FAM120AOS, CENPO, ITGB1, NUMB, NAA60, MEAF6, RSRC1, PAIP1, RANBP2, CNOT8, ASS1, EEF1AKMT2, DDX47, SMARCB1, GOT2, ICMT, KIAA0319L, PRPSAP2, OAT, TRPC1, PDCD2, FAM114A1, HMG20A, ZNF664, LIN54, CCT8, ATE1, ZNF721, PLBD2, MECP2, RGPD8, TEX264, RPAIN, DHRS7, CALM1, PCK2, ELP3, TNRC6A, PLS3, TMEM50B, APOBEC3C, DHFR, USP42, UAP1, SIKE1, CDC27, MSH6, FZD6, FAM162A, TNPO3, COPS8, VPS41, CREB1, MRPS18B, NUCB2, PRKRA, ACTR1A, AGL, ANKRD12, ZNF706, CHP1, NDUFB5, SCAMP4, EIF4E, TIMM50, SYVN1, ZNF692, TRPC4AP, MRPL30, OIP5, ZNF148, DCP2, LTAP1, SLC44A2, HLTF, DNMT3B, PARN, PIGB, CLIP2, DCUN1D5, CCNH, HADH, COX5A, FKBP9, AKR7A2, USP54, DDB1, TMED5, GOSR2, GNL3, NRP1, PCBP2, CCNB1IP1, TXN, R3HDM2, ARFIP1, GLB1, TXNL4A, IL13RA1, GRSF1, GALNT2, BFAR, SUN1, ISYNA1, DEDD2, EFTUD2, RSPRY1, GABPA, PYCR1, HLA-DQB1, EFCAB14, RBFOX2, MCM5, LRRC8A, FAM177A1, AP2A2, CSNK1A1, MRM2, CDKN3, RUVBL1, KCTD10, CALM2, ATP6V1D, IL6ST, EML4, PIGL, GSTO2, PSMA6, CERT1, ACVR2A, MNAT1, LCORL, ZNF532, ATP6V1C1, SPAST, ATP6V0A1, WDR1, BPTF, SUSD4, C5orf22, MYO1B, HSD17B4, USP8, BAD, ZC2HC1A, TPM4, PAPOLA, ESD, NASP, DNAJC19, CERS5, RBM25, GARS1, SKIC8, SNX7, CTNND1, CD164, GYS1, ZPR1, ZNF329, MTMR12, BTD, KIAA0753, MRE11, SNX13, ZCCHC10, NUP42, GSTA4, FBXO38, TMEM87A, SKA2, CCDC25, PRKD3, ABITRAM, RHNO1, STK26, RETREG3, SRSF4, PDCD6, RNF8, ENY2, BTBD3, TTI2, SEC23B, RAB25, HDHD5, PRADC1, NUDT22, CCAR1, ALG5, FAM184A, RAP1GDS1, ARK2N, POC1B, RPS6KB2, RNF41, CYB5R2, PICALM, CTBS, SLC20A2, RUFY2, MTA3, PMPCB, ZNF507, RB1CC1, USP46, PGD, BCAS2, NCOA3, UBE3B, SFT2D2, DCPH1, SETX, CDIPT, SNX14, ZMYM5, PEX19, INTS8, ASCC3, DAPK1, MTRES1, PCMTD2, CENPN, CUL5, CEP57L1, NBR1, CBS, MTX2, ATG10, GALC, XPNPEP1, POGZ, INTS14, NDUFS8, TMEM126B, HEXA, GID4, TXNDC9, DAP3, COQ2, DYNC1I2, INTS11, CASP6, EBPL, ZNF232, APOO, FXR1, NT5C2, BRMS1L, OGA, GAB2, OXSR1, PCLAF, BOLA3, CCDC126, CCDC90B, TP53I11, PIK3R3, DTYMK, HPS1, VMA22, CEP43, MIIP, ZNF711, FUT8, ITGB1BP1, CAPRIN1, STPG1, POLR2F, BCAP29, TMEM68, SEC22C, ZNF616, HEXB, SCFD1, HM13, SECISBP2L, GPR176, NOVA1, CTH, BCCIP, CMSS1, ZNF562, PTN, PACSIN2, EPN2, GATD3, ICE2, PIAS4, DECR1, ARF1, ZSWIM7, POLDIP3, TRAP1, BPNT2, DCTD, TAOK3, TMEM126A, PIK3CB, SSBP2, TRMT11, SNX6, INSIG2, WASHC3, HACD1, KRABD5, RNMT, TBC1D9B, IQCB1, SMIM7, MPPE1, PIGF, NFYB, HAGH, NUP58, HTATIP2, ZNF516, GPBP1, BLMH, ZNF302, GLMN, MRPL52, PRKACA, TMEM267, MLLT10, NDUFAF2, WFDC2, UBR4, NDUFA10, FLOT2, COA8, DSTN, ADD3, SRSF9, ABI2, BABAM1, ATP6V1E1, SIRAL1, APC, MTHFD1, ITGB5, SEC31A, UBE2L3, GNPDA2, ITSN1, TDG, UBQLN1, TALDO1, GTF2H3, ABCB7, OPA1, LDHA, ZNF207, SANBR, AIMP2, BIN3, DPH6, GSN, FKBP14, CHCHD3, CCNC, ACTL6A, EFL1, ATP5MG, ARPC4, INTS3, WASF1, ZNF639, TPD52L2, RIMOC1, SMARCD1, PIGT, MTRF1, APP, PPWD1, UBA2, MACROH2A2, SETD4, TSNAX, NEDD1, PGPEP1, TM2D1, SS18, RAB2A, CCPG1, DCK, LSR, RNPEP, PIGG, ETFB, IFT88, SHOC2, GNPDA1, FDFT1, CUL2, VAPA, FUNDC2, NUP107, SNX3, MAP4K4, PRPF38B, NAB1, AIP, BAZ1A, KIAA1328, TASOR, ZNF292, MINDY3, YWHAE, ADAMTS7, ZNF738, NLN, IPO7, SRRT, NUDT2, VAMP7, R3HDM1, PCCB, MED6, TMEM128, WDSUB1, ARGLU1, CDC42, FOXJ3, NSD3, THEM4, RHOBTB3, METTL22, API5, CYRIB, KPNA6, ABHD10, SLC25A36, PLSCR1, CAP2, DFFA, CLIP1, YIF1B, PPP2R5E, PHACTR2, PDCD11, DNALI1, UBR5, ACAT1, RCN2, ARPC1B, P4HB, ATP23, MORN4, PLTP, LRRC75A, PRKAB2, TMBIM6, ATL2, SNX16, SMARCA4, SPRED2, NUP93, ATG5, ATXN2, CBY1, UTP18, BKGD, NT5C3B, PRKAA1, UBA3, BBIP1, PGAP6, OARD1, TIMM9, DHRS12, EIF3L, PTGES3, CAMKK2, EIF2D, AIDA, DENND10, ATP5F1B, NUP43, NAA16, NSRP1, CMAS, UGGT1, STON1, HP1BP3, DICER1, NAIP, CDH11, PSMD1, ATP6AP2, SACM1L, GEMIN2, NME6, SLC30A5, WASHC2A, HAUS2, CSRNP2, DGCR6L, SNX4, STAU2, NIT2, TTC19, UPF3A, MORF4L1, JAM3, RNF2, SFSWAP, LDAF1, CCDC138, MCM3, NAP1L1, KIAA0232, DERL2, E2F6, TAX1BP1, SKP1, ZNF23, RFX7, TRMU, CRBN, BAX, BPGM, CRELD2, MPHOSPH6, SEPTIN9, TYMS, PRDX5, PXDN, ZWILCH, ARHGAP19, YBX1, TCN2, ZHX1, GCC2, MSMO1, OFD1, NDUFB3, NONO, DNM1L, ZC3H7A, LYPLA1, USP16, PARK7, DTWD1, HNRNPH3, ZNF146, ATF7IP2, TMEM50A, NCBP1, TMTC3, CFAP36, TBL1XR1, SEMA6A, CDCA7, VPS33A, SH3GLB1, PWWP2A, CRYZ, ZMYM6, AMD1, TPM3, RHPN2, ALG9, CS, PIGU, RDX, HNRNPR, PLAA, NOP2, TRAPPC6B, PKNOX1, CIAO2A, CCNG1, MGST2, CACHD1, MAGOHB, TTC17, TKT, SECISBP2, ODR4, STARD3NL, MRPL42, IDE, WWC2, LARP7, SCARB1, SPATS2, DAGLB, CEP57, ZNF227, ZFP64, CAAP1, HDAC3, ANAPC7, NDUFAF4, SMAD1, FNBP4, PITPNB, TMEM183A, CCNL2, TUSC3, SOD1, MFSD11, GNE, NOB1, SLC25A26, GPX3, ERCC8, NAA25, SUMO2, SLC9D1, ATP5PO, USB1, CEP68, TSN, NIF3L1, KMT5B, LYSMD3, XPA, NTAQ1, LITAF, CLTC, TOLLIP, SMIM14, GABPB1, THYN1, SMARCE1, KDM2A, UBA1, PALS1, ZNF615, BLVRB, NFAT5, RBBP9, PPHLN1, RAD1, SNX12, NPEPPS, UPF3B, NDUFA7, MTX3, NFYC, CCSER2, RPS15A, LAP3, NARF, DMTF1, RDH11, HDDC2, VDAC3, MTERF3, MXRA7, BRF2, NKAPD1, DMAC2, APBB2, ACSS2, ZDHHC9, ACYP1, CCT6A, IDS, SGO1, DMWD, WDCP, ATXN3, ARFGAP3, NETO2, DAAM1, TRIM6, SEPTIN10, GOLGA4, FEZ2, PCNP, P3H1, WWP1, KRAS, RBMX, AMN1, PGGT1B, FARP1, LARP4, CRYZL1, DBI, SYF2, C9orf85, PLCXD1, UNG, MIB1, AGK, SLC5A6, FAN1, TP53BP2, CA2, NPRL3, ZNF253, MED21, CLTA, MYH10, TUBGCP2, PTK7, CEP41, GNAS, TSEN15, NDUFS1, CEP95, UBOX5, ORC3, DDX56, TCF25, POMK, RACK1, FEZ1, FAM222B, CIBAR1, YIPF6, PRPF3, REPS1, USP47, ING4, ITGB3BP, POC5, SCML2, METTL6, EZH2, CSNK1D, ACTR3, TMEM106B, TRIM16, STAM, NDUFA5, LDAH, DCTN5, NECTIN3, TSLIG1, NFU1, CHTF8, EI24, TRA2B, HIBCH, SWAP70, ADISSP, WBP2, MANF, SYT1, BCOR, H2AZ2, CCDC77, MIS18BP1, ARAP1, MTNAP1, RBM4, FAM216A, IVNS1ABP, PSMA1, POMP, ARHGAP1, GPHRA, PSMC2, TLE2, HNRNPA3, ATF2, TPM1, YEATS4, RBBP6, FAM234A, TOR3A, USP14, CCDC125, GGPS1, RSU1, VMP1, FYTTD1, PPP1R10, CDC16, ITCH, DAP, ZNF93, MAD2L1, ADAM10, PBX3, HNRNPUL1, HADHA, ZKSCAN8, CNOT4, ZNF772, NRBF2, ZC3H8, TRMT6, SLC25A13, GTF2H1, RFFL, YWHAB, ALDH3A2, ELMO1, PRPS1, SLC35B4, EIF2AK1, FBXO22, TGS1, KATNBL1, RIMKLB, SCRN3, BPNT1, CHFR, TP53I3, EXOC6, SENP6, PHF10, PLOD3, CEP85, CPSF2, DNTTIP1, POFUT3, EIF4E2, CLPP, UBE2C, DCAF13, U2SURP, NUP153, TESMIN, MMS19, WARS1, PRKDC, MEF2A, BCL2L13, MED1, ERGIC1, PPP1R2, RINT1, STX8, DTL, PPM1A, TRAPPC4, ACTR10, RBPMS, BTF3, ATAD1, LSAMP, MMADHC, MAP4, USPL1, MBOAT7, MOV10, GFPT1, EIF3J, NR1D2, YIPF1, LUC7L3, UBA6, ARL6IP1, PSMD12, MTIF2, CKAP4, SUPT6H, RAD51C, TFAM, NAPG, PRUNE1, ARHGEF7, FNBP1L, MRPL3, MAP1LC3B, ATP2A2, IMPA1, PHETA1, SGCB, MIER1, GAPVD1, PSPH, ZNF675, KDM5A, THRAP3, NOL11, CPNE1, MATR3, NEMF, VCAN, AASS, ZKSCAN1, PSMA3, LGALS3BP, TNFAIP1, ILF3, RHBDD2, PAK1, SAE1, CDK12, LONP2, GTPBP1, TRMT61B, TMEM220, PHC3, ARSK, NQO2, RAB18, YIPF4, GOLM2, CCT4, SLC39A8, MRPS35, RNF14, ARRDC3, LRRCC1, MEN1, CLPTM1, RNPS1, U2AF1, PBRM1, UBE2Q2, CEP164, RAB11B, UBAP1, PMPCA, MLF1, WRAP73, TATDN1, SUMO1, GCSH, FYRD1, ZNF322, STRADB, ACIN1, MAP1S, NBN, NMRK1, GATM, COX10, MTMR2, KAT7, MRTFA, PAPOLG, HYCC2, DDX46, SELENOF, RTCA, SRP54, ANKRA2, L3MBTL3, TBPL1, DHCR24, HYCC1, ZNF468, CECR2, SNRPD1, RNF121, UBE2G1, GYG2, ORC2, UQCC6, HDAC1, PIBF1, NUP35, GTF3C5, RPL35, SHMT2, FER, DCTN6, EFCAB11, YME1L1, MFHAS1, MAT2B, EIF3H, TRIP12, AGPAT4, RYK, DCAF10, PRXL2C, RAD54L2, AZIN1, CLK3, SPOP, PARD3, ACBD5, DNAJC11, NISCH, SUCO, GABRB3, BUD31, POLR3D, CNPY3, APTX, PSMD3, GOLGA8B, ATRX, EIF4G3, PLRG1, UBE2V2, TBC1D23, COMMD10, EAF1, PCMTD1, RBM39, ATIC, CCND3, PALLD, CREBBP, SUPV3L1, SPINT2, NANS, KLHL5, TIMM17A, CDS2, MRPS11, HNRNPD, PNPLA8, MED27, RBM6, PTBP3, ZMYM1, METTL3, ASB1, ZNF585A, NHP2, APLP2, XRCC5, LAMP2, CACYBP, YTHDC1, ARPC3, TIPIN, HOOK3, FARSB, LIG3, CMC1, MRPL13, C11orf58, RAC1, PLOD1, PPP2R1B, IQGAP1, HNRNPM, LTN1, UBE2E2, KMT2E, HDIP1, ETS2, QDPR, CLINT1, USP33, DPH5, ZNF426, TMEM14C, NDUFA12, ERI1, VTA1, ADRM1, BAG4, CAPN7, ELOB, PLPP1, SEPTIN2, BCL11B, PUF60, TSPAN12, ZMYM3, RCAN3, ALDH7A1, KCTD20, BCAS4, MAPK8, PAFAH1B1, LMNB1, METTL9, SPCS2, GDAP1, SCAMP1, NDEL1, SRRM1, ELP2, CHMP7, SMS, MLLT3, ERICH1, NIPSNAP1, PLOD2, CDC123, ANKRD13C, MAPDA, RFC1, BSG, MARK3, MAVS, EPRS1, P4HA1, ELAC2, RNF19A, DRG1, NRDC, FBXL5, PHF20, TMEM165, ZYG11B, TMED10, DNAJC2, TNPO1, ELOVL5, ZNF428, SUMF2, SPPL3, SMARCAD1, HIKESHI, UQCRC1, RPS19BP1, CDK5RAP2, ASCC1, LSM1, CBLL1, CLNS1A, EEA1, RPLP1, TANK, FKBP8, PMM2, NDST1, PTPN1, G2E3, PEMT, CD81, PFKP, NREP, ZNF506, TAMM41, JAKMIP2, PHLDB2, FIS1, TEX30, UBL7, ETFA, DYNC1LI2, BPHL, LDB2, ETF1, EXTL2, IFT81, AGTRAP, RREB1, SEC11A, ZNF217, KDSR, PARP11, PBX1, SUPT16H, TRIM33, MRRF, IFNAR2, ITM2C, COQ10B, FBLN1, VCF1, COQ5, KCTD5, SDHD, LSM2, RBMS2, UCP2, KDM6A, FGFR1, LARP1, RGPD5, CAMTA1, UBXN4, MAPRE2, PPM1B, RBM17, BID, MGME1, EXOSC3, KIAA1958, IFT80, RAD17, GNB4, TOMM7, TENT2, KYAT1, RNF4, CASP3, ARB2A, OAZ2, FAM219B, PLEKHA5, MSL3, SNRPG, TSPO, GANAB, PDLIM5, BZW2, FNDC4, PEDS1, ZFYVE16, SUGP2, NME1, LPIN1, VPS37A, MIMS1, PMS1, ZNF655, SMAD5, PSEN1, WDR41, ACO1, LRRFIP1, REV1, RRM1, BCAT1, DNAJC1, AAMDC, ORC4, CNOT1, RAP1B, SKIC3, TESC, ERLEC1, GNS, STK3, BRD8, TCF3, NRIP1, MTCH2, RALGPS2, DHTKD1, PSMA4, ZFYVE21, PPFIBP1, NDUFS2, AMOTL1, SCMH1, PSMD9, THOC1, ZNF765, FOXN2, MYEF2, SART3, P3H4, AKAP9, HAT1, IFT22, TCOF1, EED, TBCK, EWSR1, RALB, AFF1, RIPK1, TARS1, NTHL1, TFDP2, TPST2, COPS3, YY1AP1, ZNF85, NUP155, CEP170, HMGB1, DYNC2I2, REEP5, DGUOK, PSMC3, EMC2, TRAPPC13, ATP13A3, DNAJB6, XPO6, LMBR1L, RER1, CHCHD6, ADK, KHDRBS1, ZBTB40, DDX42, CTR9, FNTA, TRAFD1, RNF125, KANSL3, NSD1, DNAJB5, AP2B1, IWS1, KLHL12, VCL, ABHD3, SMYD2, ARIH2, STAT6, ACP1, ATXN10, LATS1, PDCD6IP, SSR2, ACTR2, METAP2, VPS51, HUS1, BMF, TPX2, CRLS1, SPNS1, RHOC, MCCC2, ARV1, KPNB1, GOSR1, SFXN1, SETD5, FLNB, LGMN, NDUFB2, RLIG1, RBM27, EDC3, VPS29, CTNNA1, CAPZB, TATDN3, LPP, NDUFAF1, TBC1D5, EIF4B, EXOC1, KLF6, MAEA, GTF2H2C, SLC25A24, CIAPIN1, SP3, ZNF714, LEPROTL1, DNTTIP2, ATP6V0D1, INTS10, ETS1, RAB11FIP2, MAK16, AASDHPPT, KCTD1, ZDHHC20, MAP2K4, HINT1, ZNF567, SSB, MAPK3, RHOA, STK11, RPAP2, SETD3, HNRNPH1, CISD1, ARL17B, ZNF570, PPAT, EZR, WDR18, BUB3, PIN1, BIRC6, MED16, ATP2B1, SON, TARDBP, RMP64, TTC39B, NSMCE1, MRPL9, CGRRF1, TMA16, CYP20A1, AKR1A1, G3BP1, CCDC117, KARS1, WSB2, VPS26A, SF3B3, S100A13, NEIL2, DCPS, TERF1, PHC1, MRPS9, ENOPH1, SERPING1, DDHD2, ATP2C1, ANP32E, DARS1, SLC39A9, VPS8, CNOT10, PCM1, N4BP2, ANAPC10, MVB12A, LCLAT1, DDX39B, OXNAD1, SMARCC1, TMEM263, PTPA, FGD6, SCPEP1, MFGE8, PSMD6, IL10RB, PCCA, RFESD, CLTB, MTERF4, AARS1, CELF1, PREPL, RSF1, ENAH, ZNF561, DHX36, RABGGTB, ECE1, LRRC28, KPNA4, HDHD2, ALG8, GCA, GTF2B, LAMB1, RO60, TOR2A, AP3S1, DMKN, ZCCHC17, CAST, RBBP8, NOP58, GSTO1, HDX, ARL17A, QKI, EBAG9, SMAD4, OCIAD2, SUPT7L, PSMB5, ANO10, RFC2, MDM2, CMPK1, SDHC, ARF3, NIPA2, HSPA13, CANX, ZNF354A, ATP5PD, C6orf89, SIVA1, DSTYK, BLOC1S6, ACOT9, STAG2, CPNE3, DNMT3A, POLL, TFG, PDIA3, PHTF1, UBE2K, PPP6C, HAUS1, KIFAP3, TSG101, USP48, CCNT2, ARL8B, SLC7A8, POLB, EXOSC5, COG2, TEAD1, PPP2R5C, NARS1, DNAJC7, DLD, RTF2, PPFIA1, SKP2, PDE6D, SNRNP70, CYTH1, METTL15, ATP5F1C, PDHX, BCL11A, ARMC6, UBAC2, DENND1A, PDCD4, ARID4B, C19orf12, ARPP19, ZNF260, PPIL3, COX7B, ATP5PB, ATPAF1, ZNF286A, VKORC1, CCT7, LENG8, THAP6, NUF2, PHF3, TTC3, PPP4R2, LUC7L, PKN2, UBR7, NOL10, CELF2, ERCC1, CEBPZOS, PXMP2, CSNK1G3, RPA1, NIPSNAP2, RPN2, TMEM258, NUDCD1, KDELR2, GIT2, PPM1K, TMEM219, BOD1, DLGAP4, HNRNPK, NAA15, PRMT5, DRG2, USP28, MTF2, ZNF90, LSM14A, MICU1, FSTL1, ASRGL1, MAP7D3, ARMC1, GOLGA2, PLAG1, KGD4, MINDY2, CYSTM1, RMDN1, QSOX1, PDCD5, PABIR2, SEPHS1, FAM32A, FBXW2, ABI1, FRYL, CHD2, CGGBP1, KLHL7, SELENOP, RBBP4, CMC2, COPZ1, LMO4, AKIRIN1, ANKRD46, RAB31, NSMCE2, VAPB, TES, HMGXB4, BCLAF1, TNRC6B, KIZ, NSFL1C, TMEM120A, DIAPH1, KTN1, VEZT, GRB2, DCTN1, CDK2, FKBP1B, ZNF682, EHMT1, HSDL2, ST6GAL1, SCARB2, PTGR1, MDH1, TJP1, SLC30A9, STAU1, SMIM8, GFM2, DDX55, GTF2F1, MFF, MED29, CRTAP, RNF213, TGFBR1, EXOSC9, USP34, ATP11C, LAMP1, TSPAN17, MAP9, GPHRB, FBXO11, SLC44A1, SMN2, GTPBP10, CENPE, GDPD1, THAP12, SRSF2, UBE2W, SCRN1, NEK9, SPPL2A, RAB1A, MOCS1, PEDS1-UBE2V1, RNF138, URGCP, ZFR, SUCLA2, PDHA1, GSTM4, SEH1L, RSL1D1, ADD1, PHAF1, SLC38A2, METTL21A, POLR2B, ITM2B, RNF10, SPTLC1, LRP6, AKIP1, DRAM2, UBXN2B, CHURC1-FNTB, FADS1, PRCC, SATB1, NOL8, TMEM248, USP53, SRR, SPIN1, AP1S2, RABGAP1, PKM, MMD, PIP5K1C, WDR20, ACADM, RPL17-C18orf32, PRMT2, DENND5A, UBE2G2, VTI1B, STX17, CNIH1, STXBP4, PLGRKT, PRPF39, ANKRD10, SLC35B1, NPM1, BNIP2, DCTN3, LDHB, SREBF2, CSTPP1, TUT4, TOX4, ATP1B3, TPGS2, GNG7, DYM, DNAJB1, STT3A, WAC, RNF130, CCDC112, ATM, ATF7, NFXL1, C1QTNF6, RPL27, KDM4A, ANXA2, PPT1, SHPRH, HEPH, KNSTRN, ABRAXAS1, KRIT1, DCUN1D4, SPIDR, SLC66A2, MRPL48, FKBP5, MTDH, IP6K2, ZNF480, POGK, MMP2, HNRNPC, WSB1, ING3, TULP3, CIB2, SURF4, SEC24B, GATC, JMJD1C, ATP5MJ, ILK, KIF2A, KDM1A, RPLP0, SCYL2, MAPKAP1, ZNF791, SF1, POLI, METTL5, CELF4, COPS4, CCNB2, GUF1, RAB5B, MTERF1, AGA, EMC8, HSD17B11, BTG3, F3, LARS1, DHX8, FOXM1, MAX, LRRC42, IFNAR2-IL10RB, NCAPH2, STRAP, SEC23A, TSLIG3A, ABCF1, EIF2B1, RAB28, B4GALT4, PRPF18, ECHDC1, MRS2, DAZAP2, HERPUD1, GTF2A2, SMN1, TMEM260, PNISR, EIF3M, OGFOD3, METAP1, ZNF587B, VPS53, WAPL, ZNF91, SMAD2, RBM18, ABCE1, CLCN3, TYW3, GALM, LRBA, STYXL1, DEK, NOLC1, PSMB7, FGFR1OP2, RAD50, ATP5MF, SEC24D, RPS13, FIBP, ZNF143, BBX, PTCD3, PPP1R12A, EIF4A1, DYNLRB1, CKLF, SDHAF2, CRMP1, CFAP68, JPT2, ZNF397, RNF13, RWDD1, IFTAP, GTF3A, RANBP10, CXADR, CDK5RAP1, RFT1, RALBP1, NAA50, UBE2E1, NDUFB8, MON2, SLC38A9, MRTFB, GART, FHIP1A, PIGS, RBM26, RBM5, USP39, CTNNBL1, NME7, PCMT1, HSCB, PPA1, ERI3, RNF34, PDK1, SNAPC3, TECR, ARL1, GSK3B, UCHL5, ZNF667, PODXL, RHOT1, RARS1, TIMP1, ATP5MC1, ARL5A, PIK3C2A, ASH2L, ECD, UGP2, ABHD18, PDZD8, OCIAD1, BAG1, RABEP1, RESF1, RPRD1B, G3BP2, NUP37, ERGIC2, SUPT20H, COG6, CALCOCO2, ADGRG2, NAGK, ATP11B, ELP6, DPF2, ELL2, ZSCAN18, CSDE1, MITD1, METTL4, PPP2R2A, ME2, EIF6, PCNX1, ZNF461, SERPINB1, BSDC1, WASHC4, MACF1, MYL12A, UBXN7, EPS15, SLF1, ZBTB35, ARL6IP6, GNA12, PKIG, SFXN4, SLC35A1, SLTM, EIF2A, DYNC2LI1, MSRB1, OGT, MARCHF7, TBCA, COPS5, PUM2, IFT20, ZNHIT1, PACC1, THOP1, ZMYND8, RBM34, ZNF544, MAP3K4, RGPD6, MARCHF6, CREBZF, ARCN1, CALD1, PTBP1, WDR73, LIMS1, SNX5, CMBL, IFT38, NTPCR, HSPE1-MOB4, PTBP2, ARPC1A, TMEM161B, TRIM24, POLR3F, PAM16, WHR1, MRPL4, TAB2, FXN, WDR25, RAB10, EXOC5, ACOT13, NUSAP1, DDHD1, COPE, NAPA, MRM3, SEC61A2, CD151, KANK1, FBXL12, DNAJA3, AIFM1, DCAF7, ZNF268, PPP6R3, TMEM9, CD55, DHX30, TRIOBP, SLC8A1, C21orf91, PPA2, ELF2, COG4, AACS, IREB2, POLG2, XRCC6, HEATR6, METTL14, CFLAR, PON2, BRAT1, HSPE1, RNF170, SHMT1, TRIP4, CAMK2D, LMBR1, APPL1, DIABLO, ACSL3, BBS4, SNF8, EXOSC1, CPPED1, GTF2A1, CETN3, RALY, RIPK2, CDC42SE2, BTF3L4, CCDC91, ATR, TRIM59, ZNF451, ZNF708, STK4, NPC2, UBE2D3, RPS5, MYG1, PARL, WNK1, IFNGR2, MDM4

Column: 13059_2019_1644_MOESM4_ESM.xlsx-a_D0_C1-Unnamed_0
Caption: 3′ end of the 2 introns (the “Methods” section, Fig. 1c). Genome-wide, this identified **4**  Table S3. Associations between DNA methylation and splicing as observed in the iPS (a-g) and endoderm (h-n) single cells. Each table contains significant associations per sequence context per tissue. The cassette exon, P value (nominal and after multiple testing correction), effect size and effect direction are shown. a. C1 iPS. b. I1 ‘5 iPS. c. I1 ‘3 iPS. d. A iPS. e. I2 ‘5 iPS. f. I2 ‘3 iPS. g. C2 iPS. h. C1 endoderm. i. I1 ‘5 endoderm. j. I1 ‘3 endoderm. k. A endoderm. l. I2 ‘5 endoderm S. m. I2 ‘3 iPS. n. C2 endoderm. (XLSX 163 kb)
Genes (313): WASHC4, SMARCAD1, RNF8, ARL6IP6, ANXA5, CIBAR1, RAD51C, DDX19A, SCNN1A, SGK3, FGFR1OP2, SDHA, MEF2A, RNF13, PSMD9, ZNF587B, COA8, PCCA, DECR1, MFN2, IFTAP, GCC2, STXBP4, ZC2HC1A, TERF1, ATL1, OGDH, PUM2, SLC13A3, PPP2R3C, ARID4A, APLP2, NASP, ZNF90, ZNF613, SLC25A14, CNOT8, RBM25, ZNF331, FKTN, HAUS2, VPS26A, PBX3, ILF3, NRF1, GINS1, KAT7, CGRRF1, ZNF274, RABEP1, LDHA, ARMC6, KMT2E, RSPRY1, HNRNPUL1, RAB5B, CDS2, HAUS1, ZDHHC17, APC, ABHD18, PTCD3, CCDC150, ZFYVE16, RSAD1, USP10, GOLM2, RAD17, ELP3, KRABD5, KRIT1, ATP2C1, LARS2, MRM3, PPP6R3, WASHC2C, HACD3, ENAH, MGST1, ITM2C, ATG10, NAA60, NDUFB5, AP3M2, MYG1, NDUFAF6, GULP1, NDUFA5, MTRR, ADK, CUX1, SRRT, RUFY1, NQO2, PHF20, EIF3L, ARMC10, STARD3NL, NOMO3, PHF3, RABEPK, LMCD1, ACTR10, NSMCE2, MORF4L1, SNRNP70, KCTD20, EI24, CHMP7, ICE2, CALM1, LYPLA1, NFAT5, KDM2B, BTD, SUSD4, NPIPA9, DCUN1D4, UBAP1, MDH1, FNTA, TTC17, YWHAB, ZNF512, ASH2L, GOLGA4, CYB5R2, ADD3, NOL11, MTMR14, MORC3, TCF25, CSNK1G3, DRG2, MDH2, CSNK1A1, FER, CCAR1, CCT7, CHD1L, GPHRB, HDAC9, TTC8, HSDL2, HUWE1, ACSF3, BCR, FBH1, DYNC1LI2, DNAJB6, MLF1, CANX, UBXN4, CHAF1A, ST7L, KTN1, CCNC, DPH5, SLC30A5, SCAMP1, HADH, CTNNA1, PDPR, PKN2, PGS1, JPT2, LRCH3, FAM221A, EHMT1, BORA, ATXN7L1, HIKESHI, POLK, BMF, CEP57L1, SMPDL3B, UBA2, GSN, SUV39H2, ZCCHC17, CDCA7, BUB1B, CCNB2, ACVR2A, CGGBP1, TDP1, IRAK4, CREB1, GPBP1, ACTR3B, SLF1, TMEM248, MLLT10, RBM47, FANCI, MTHFD1, ABI2, PAFAH1B1, DRG1, NSUN4, PDCD10, NFYC, PPP2R1A, NDUFA10, EZH2, TSPAN4, ADD1, CYP20A1, ARHGEF7, RNF10, EXD2, RBMS2, PWWP3A, INTS10, APH1B, NUP50, SETD5, MAX, SNAP23, TNPO1, MAEA, BMERB1, IFT38, GALNT2, PCCB, CYP2S1, MAPK8, HSD17B4, MRPL48, BTF3L4, KIF2A, SND1, N4BP2L2, WARS1, PPARD, ALPL, HNRNPH1, METTL5, PCLAF, SEC24B, APLF, SMIM7, MARCHF7, VPS26B, FDFT1, APPL1, LCLAT1, TEAD4, ACBD5, STAM, ANO6, TPM1, BTBD3, WSB1, C11orf58, API5, AHI1, PMS1, MRS2, ERMARD, TYW3, GARS1, SCYL2, OPA1, KDM3A, VAPB, SACS, RAB8B, EPN2, MAPDA, VEZT, UBXN2B, RAC1, ALDH3A2, BCL2L13, SFT2D2, MFF, SCG3, STK11, TMEM50A, SEH1L, DCAF17, SPINT2, ATM, PCM1, PPP2R5C, TTC23, SFI1, USP47, IST1, AKIRIN1, REV3L, LARP4, ZNF143, PIGU, SLC3A2, ETF1, BLOC1S6, NEIL2, CCDC117, REEP5, NUSAP1, CFAP91, ERCC1, EIF4G1, DGUOK, UPF3A, PHACTR2, RAB2A, CEP57, PDCD6IP, PDCD4, POLB

Column: 13059_2019_1644_MOESM4_ESM.xlsx-b_D0_I1_5p-Unnamed_0
Genes (312): ANXA2, POLB, PDCD6IP, LMBR1, MLLT10, CNOT8, CCNB2, DDX19A, FAM171A1, MAX, INTS10, SRRT, BUB1B, TRIM59, RAB2A, TNPO1, LDHA, MRS2, STXBP4, ACBD5, RNF10, MORC3, RBMS2, ZNF615, PHACTR2, NSMCE1, BTBD3, GCC2, AP3M2, SLF1, OGDH, ZNF143, NSMCE2, EHMT1, PCLAF, FANCI, NAA60, HSD17B4, CDS2, PBRM1, CFAP91, MLF1, CCDC150, SACS, SETD5, DYNC1LI2, ST7L, GINS1, TCF25, BCL2L13, MAPDA, ABI2, LRCH3, MTHFD1, GPBP1, ZNF613, FKTN, ETF1, TMEM248, SCYL2, MAPK8, AHI1, DCAF17, HAUS2, CYP20A1, SGK3, GALNT2, LARS2, ARMC6, GARS1, NFAT5, NSUN4, CHD1L, ASH2L, FAM221A, SFI1, WARS1, SCG3, POLK, IRAK4, NQO2, CCT7, CANX, ATXN7L1, APC, CYP2S1, ZNF90, RNF8, CHP1, KRABD5, CCNC, PCNX2, ITM2C, ITGB1, WASHC4, DCUN1D4, PBX3, RABEPK, ABHD18, HNRNPUL1, ATG10, YWHAB, PHF3, USP47, DGLUCY, TTC17, CREB1, RAC1, DGUOK, ALDH3A2, PPP2R3C, CDCA7, PWWP3A, KIF2A, UBXN2B, CCAR1, NDUFA5, RNF13, SLC30A5, WASHC2C, CEP57L1, ZC2HC1A, FBH1, VAPB, HNRNPH1, PPP2R5C, ELP3, HACD3, CHMP7, APLP2, BTF3L4, ARHGEF7, USP10, TYW3, ACTR10, MFN2, GPHRB, FER, RAD17, KAT7, VPS26B, EI24, PUM2, SFT2D2, PPP6R3, NDUFB5, RBM25, SEH1L, CEP57, KCTD20, VEZT, LYPLA1, SMPDL3B, ACSF3, ANO6, ERMARD, PKN2, MEF2A, RBM47, VPS26A, EIF3L, TTC8, APLF, METTL5, PTCD3, ZNF274, WSB1, MTRR, RSAD1, PDPR, PCCB, SUSD4, MYG1, TMEM50A, LARP4, ARL6IP6, RUFY1, MGST1, FNTA, PAFAH1B1, NOL11, KMT2E, MDH2, EHBP1, NUSAP1, HIKESHI, HADH, PGS1, RAB5B, MFF, SPINT2, ADK, UQCC1, SCAI, DPH5, TRAP1, COP1, SMIM7, BTD, NRF1, SEC24B, ANXA5, MRPL48, LCLAT1, ATM, COA8, MTMR14, CALM1, HSDL2, CSNK1A1, APH1B, ACVR2A, ADD3, ILF3, REEP5, RAD51C, TSPAN4, SNRNP70, NDUFAF6, SUV39H2, NASP, CUX1, MORF4L1, ZNF512, PPARD, GULP1, SLC3A2, JPT2, KDM3A, UBA2, C11orf58, GOLGA4, SCNN1A, SDHA, TTC23, TPM1, PCCA, DRG2, BMF, PCM1, ERCC1, SCAMP1, PHF20, KTN1, ZCCHC17, RSPRY1, MARCHF7, REV3L, ALPL, NUP50, DPF2, HDAC9, LMCD1, DRG1, ADD1, ICE2, KDM2B, ZDHHC17, SND1, GSN, EPN2, SLC13A3, NEIL2, IFTAP, EIF4G1, CGGBP1, CCDC117, NFYC, CHAF1A, BORA, PDCD10, IFT38, TERF1, UBAP1, AKIRIN1, CSNK1G3, STAM, MAEA, ARPC4, FGFR1, PMS1, CGRRF1, NOMO3, CTNNA1, FDFT1, ATP2C1, ARB2A, PDCD4, MDH1, ARMC10, RAB8B, ARID4A, API5, TEAD4, PSMD9, NPIPA9, DNAJB6, BLOC1S6, UBXN4, GOLM2, ACTR3B, NUMB, EXD2, APPL1, OPA1, PPP2R1A, FGFR1OP2, TDP1, DECR1, IST1, SNAP23, ZNF587B

Column: 13059_2019_1644_MOESM4_ESM.xlsx-c_D0_I1_3p-Unnamed_0
Genes (158): POLB, SCG3, ARPP19, CGGBP1, USP10, HNRNPH1, EIF4G1, APPL1, HAUS1, CYB5R2, FNTA, CANX, MDH1, DNAJB6, ASH2L, ACBD5, SNRNP70, ST7, RSPRY1, ACTR3B, DECR1, TTC23, PHF3, CSNK1G3, SFI1, TYW3, PUM2, SCYL2, USP47, EXD2, TERF1, ACTR10, FAIM, UBAC2, ARB2A, ZNF93, SNF8, USP16, GOLM2, CTNNBL1, NUMB, PTCD3, IFTAP, DDX19A, DPH5, PDCD4, YWHAB, TBPL1, FDFT1, RAD17, GARS1, DRG1, API5, ALDH3A2, WASHC4, ATP5MG, PDCD10, RAC1, RSAD1, HAUS2, ARCN1, INTS10, C11orf58, FGFR1, ACVR2A, MECR, TDG, ZNF90, SEPTIN9, NPIPA9, BABAM2, STARD3NL, SUV39H2, PSMA6, HMOX2, PAIP2, METTL5, STXBP4, PAFAH1B1, DCAF17, CYP2S1, ATP2C1, MAPDA, HIKESHI, DDX42, ZNF791, MGST1, PCM1, MRS2, EI24, GULP1, CTNNA1, FANCI, ICE2, VAPB, TMEM248, APH1B, ZNF613, MAPKAP1, BTBD3, ADD3, ANXA2, ZNF512, GABRA5, ARID1B, TIMM23B, PMS1, NLN, MTHFD1, WDR20, TEX264, PCNX2, MORF4L1, KMT2E, ZC2HC1A, ST6GAL1, CAPN7, APC, STT3A, ARMC10, LARP4, KRIT1, PDCD6IP, CCDC117, EHBP1, TDP1, CCT7, MTMR14, CHD1L, LDHA, SLC25A14, MOB1B, ABHD18, BLOC1S6, CCAR1, CALM1, SMIM7, KCTD20, HADH, TSPAN4, COP1, RAB2A, FAM171A1, NOL11, IFT38, ARL6IP6, PIGU, ADD1, NSUN4, DLGAP4, NSMCE2, FAM114A1, MDH2, ALPL, UBXN4, LITAF, CYP20A1, PPP6R3

Column: 13059_2019_1644_MOESM4_ESM.xlsx-d_D0_A-Unnamed_0
Genes (180): RSPRY1, RBMS2, SEPTIN9, HIKESHI, CSNK1A1, MRS2, TERF1, CTNNA1, NRF1, TBPL1, TYW3, COP1, INTS10, STARD3NL, ARHGEF7, TSPAN2, APH1B, MDH1, HDAC9, MTHFD1, ZNF791, NFAT5, PCNX2, FCGRT, NDUFB5, MORF4L1, EI24, CANX, ZNF143, RBM25, CGRRF1, APPL1, UBAC2, ZNF90, HAUS2, WBP2, LCLAT1, ARMC10, SFSWAP, STT3A, CUX1, PTCD3, GCC2, GARS1, SCG3, ICE2, USP47, DECR1, USP3, CHP1, REEP5, FGFR1, KMT2E, SLC5A6, HNRNPH1, SACS, HMOX2, DGLUCY, SCAMP1, N4BP2L2, TDP1, ACVR2A, ACTR10, CREB1, ACBD5, ABI2, FAM171A1, FDFT1, PPP6R3, PAIP2, TM7SF2, NUSAP1, ZCCHC17, ADD3, TNPO1, ENAH, MTMR14, NUMB, POLB, SEH1L, RNF13, ST6GAL1, STXBP4, ST7, C11orf58, TNRC6A, ZC2HC1A, ANXA2, EIF4G1, TEX264, LDHA, MAPDA, FKTN, BLOC1S6, CIBAR1, CAPN7, BABAM2, ARL6IP6, PDCD6IP, ZNF613, UBXN2B, UBA2, REV3L, ALPL, YWHAB, FAIM, SETD5, GABRB3, SNAP23, SMYD3, CCT7, PDIA3, TIMM23B, SMARCAD1, RABEPK, WASHC4, NSUN4, ATP2C1, PDCD10, FAM114A1, YBX3, ATP5MG, PDCD4, SUV39H2, HSD17B4, ZNF512, DGUOK, KCTD20, MGST1, KLHL18, PAFAH1B1, ST7L, IFTAP, RSAD1, ADD1, PMS1, CALM1, CLNS1A, SDHA, RAD51C, IST1, AHI1, SPIN1, GULP1, KRABD5, HUWE1, STK38L, DNAJB6, POLDIP3, PSMA6, PCCB, CCDC117, NPIPA9, TSPAN4, ABHD18, RNF10, MBTPS1, DRG2, DDX42, TOP6BL, CGGBP1, OPA1, SFI1, DCAF17, RAB2A, CHD1L, ACTR3B, CYP20A1, PCM1, TMEM248, MECR, PUM2, GALNT2, TEAD4, MLF1, RAB5B, MFN2, UEVLD, ARCN1, TMEM50A

Column: 13059_2019_1644_MOESM4_ESM.xlsx-e_D0_I2_5p-Unnamed_0
Genes (135): SDHA, SLC7A6, FGFR1, LDHA, ARID4A, CANX, ADAM10, PHACTR2, CCDC150, RRM1, ADD1, SCYL2, CSNK1A1, CIBAR1, PDCD4, NSUN4, CSNK1G3, LARS2, DDX42, FGFR1OP2, APLF, RNF13, ST7, PTCD3, ANXA5, DYNC1LI2, PHF3, LUC7L3, ALDH3A2, MFF, TSPAN4, HIKESHI, WASHC2C, CGRRF1, FKTN, DECR1, ITGB1BP1, RSPRY1, CAPN7, DNAJB6, ARB2A, WFDC2, GABRB3, ATG10, MLLT10, MAPDA, BABAM2, UBA2, APH1B, KCTD20, POLB, CGGBP1, PHF20, SMARCAD1, NASP, TYW3, NUMB, CREB1, WASHC4, PCNX2, PUM2, SPIN1, GCC2, EI24, FAM114A1, SCAMP1, PKN2, SND1, MTHFD1, WBP2, MDH1, FDFT1, EIF4G1, GOLM2, TDP1, ACVR2A, CEP57L1, FCGRT, GPHRB, NSMCE2, CCNC, RSAD1, SNAP23, NFAT5, TIMM23B, APC, ALPL, ATP2C1, ABHD18, ZNF143, UQCC1, BMF, VPS26A, NPIPA9, TNRC6A, PSMD9, TNPO1, ARMC10, CALM1, UBAP1, SGK3, ZNF587B, GARS1, ZNF613, ICE2, SEH1L, KRABD5, SCG3, MORF4L1, UBAC2, SUV39H2, IRAK4, HNRNPH1, ZNF512, MECR, STXBP4, CHAF1A, ST7L, INTS10, LITAF, ARCN1, HUWE1, TERF1, STT3A, MBTPS1, ST6GAL1, MLF1, TEX264, HSD17B4, TMEM50A, REV3L, POLK, ZNF90, TBPL1, APLP2

Column: 13059_2019_1644_MOESM4_ESM.xlsx-f_D0_I2_3p-Unnamed_0
Genes (138): SETD5, TIMM23B, FKBP9, CALM1, RAD17, UBE2V2, SCYL2, GALNT2, SCG3, PHACTR2, MTRR, KMT2E, POLK, MRS2, APLF, USP10, BABAM2, MOB1B, CDCA7, C11orf58, SEH1L, ZNF93, APLP2, TMEM138, LDHA, METTL5, ARID4A, RAB2A, KCTD7, HNRNPH1, ACTR3B, PUM2, REV3L, MORF4L1, PAFAH1B1, HACD3, HMOX2, EHMT1, KDM3A, TRIM6, IRAK4, MRPL48, NUP50, WDR20, MLF1, DCUN1D4, DDX19A, GOLM2, HDAC9, VPS26A, NASP, NSMCE2, MEF2A, HSD17B4, CEP57L1, ST7L, PDCD4, FANCI, ZNF613, CTNNA1, FKTN, CREB1, UBXN2B, CAPN7, UPF3A, STT3A, KRABD5, LUC7L3, BBIP1, TTC23, RBMS2, RNF13, DGLUCY, LCLAT1, ADD1, ZCCHC17, ICE2, CANX, DDX42, ARID4B, NPIPA9, NAA16, NLN, DRG1, STARD3NL, CCT7, PCLAF, SPIN1, HIKESHI, TERF1, BMF, TMEM50A, ACBD5, NDUFB5, GPHRB, FCGRT, TCF25, CIBAR1, RUFY1, C9orf85, KTN1, OGDH, ZNF512, SLC3A2, CFAP91, IFTAP, FGFR1OP2, SCNN1A, ALDH3A2, PHF3, FDFT1, ZDHHC17, ARB2A, SUV39H2, DYNC1LI2, INTS10, EI24, ARPP19, PPP6R3, KRIT1, ABHD18, CCNC, TDG, RABEPK, ANO6, TOP6BL, TNPO1, STXBP4, NUMB, DECR1, MDH1, SMARCAD1, NDUFA5, DNMT3B, ANXA5, SCAMP1, FAM221A, ATP5MG
